Source: Rummagene, which extracts columns of genes from supplementary tables. Genes are given as human symbols even where the study used another organism, and not in the table's order.

Genes (5): TPH1, HTR1F, NAT2, SLC6A4, TPH2
Column: main.nxml--Gene
Caption: genes involved in serotonin synthesis, reuptake, and signaling. Specifically, there are polymorphisms in genes (**Table 1**)  Polymorphisms associated with serotonin and melatonin signaling and their predicted effectsSLC6A4HTR1FNAT2TPH1TPH2

Paper: PMC8741600
